Source: Rummagene, which extracts columns of genes from supplementary tables. Genes are given as human symbols even where the study used another organism, and not in the table's order.

Genes (12): SLC7A11, SMG5, ANTXR1, SMG1, SLC1A3, BAG1, PLXNA1, GABARAPL1, ARFRP1, GADD45B, GADD45A, ATF3
Column: genes-15-01308.nxml-Table_1-Unnamed_0

Paper: PMC11507897
